Gene lists read by software from the paper's tables and supplementary files (Rummagene). Names were converted to human gene symbols, whatever the organism studied; row order is not kept.

Genes (33): ATP6AP1, BRAP, CDKAL1, CKAP4, CLCN7, CNBP, EIF4E2, ERLIN1, ERLIN2, FLOT2, FOXK1, GIGYF2, HDAC6, HSPA5, HSPA8, KIDINS220, KIN, MAZ, MLEC, NR2F2, OSTM1, PHB1, PHB2, PLD3, POLR3B, RNF170, SPIN1, STOML2, TBL1XR1, THOC6, TMEM43, VDAC2, VMA12
Column: id0c00500_si_003.xlsx-Proteins-sorted-filtered-Unnamed_4

Genes (187): ABCB8, ABCD3, ABHD12, ADAMTS1, ALG11, ALG6, AMFR, ANXA11, ARMC6, ARMC8, ASAH1, ATP1A1, ATP1B3, ATP2A2, ATP6AP1, ATP6AP2, B2M, BAG2, BET1, C1GALT1C1, CANX, CARM1, CCN1, CCPG1, CDS2, CHID1, CHPF2, CHRNA5, CLCC1, CLGN, CLPTM1L, CNNM3, COMMD4, DDOST, DERL1, DGKE, DHCR7, DIMT1, DIPK2A, DNAJB11, DNAJB9, DNAJC16, DNAJC3, DNM1L, EDC3, EI24, ELOVL2, EPHB4, ERGIC3, ERLIN1, ERLIN2, FAF2, FAM120A, FAM3A, FBXO45, FUCA2, G6PC3, GALNT1, GALNT14, GALNT2, GANAB, GET4, GID4, GID8, GLB1L2, GPAA1, GPX8, GRAMD1A, GUSB, HAPLN3, HERPUD1, HLA-A, HLA-B, HS6ST2, HSPA5, HYOU1, IDI1, ITGB1, LBR, LCLAT1, LMAN1, LMAN2, LMAN2L, LONP1, LPCAT3, LRIG1, LSR, MAEA, MAGT1, MANF, MKLN1, MLEC, MMGT1, MOGS, MRFAP1, MYCBP2, NCLN, NCSTN, NETO2, NGLY1, NOMO2, NUP210, OS9, OSTC, P4HA1, PCOLCE2, PGAP1, PLAT, PLSCR1, POM121C, PON2, PPT1, PRKDC, PSEN2, PTDSS1, PTGFRN, RAB39A, RAE1, RANBP10, RANBP9, RFT1, RMND5A, RMND5B, RNF5, RPN1, RPN2, RPS27A, SCAMP4, SCARB1, SCD, SDF2L1, SEC11A, SEC61A2, SEC61B, SEL1L, SERPINE2, SIGMAR1, SLC25A19, SLC25A3, SLC30A7, SLC35B2, SLC39A14, SLC39A7, SLC3A2, SMPD4, SNRPC, SOAT1, SPCS3, SPINT2, SPRYD3, SSR4, STC2, STT3A, STT3B, SURF4, TAF6L, TECR, TFRC, TIMM21, TM9SF2, TM9SF3, TMCO1, TMED10, TMED2, TMED5, TMEM109, TMEM160, TMEM33, TMEM43, TMX1, TOR1AIP2, TSPO, UBL4A, UGGT1, UGT8, UQCRH, UQCRQ, VDAC2, VKORC1, VKORC1L1, WDR26, WLS, XPO1, YPEL5, ZMYM3, ZMYND19, ZNF581
Column: id0c00500_si_005.xlsx-Proteins-sorted-filtered-Unnamed_6; id0c00500_si_004.xlsx-5-Overlap-MediumHighConfid-Unique

Genes (19): AGPAT2, CDKAL1, CKAP4, CNBP, ERLIN1, ERLIN2, FOXK1, HSPA5, HSPA8, KIDINS220, KIN, MAZ, MLEC, NR2F2, PLD3, POLR3B, RNF170, VDAC2, VMA12
Column: id0c00500_si_002.xlsx-2-SARS-CoV-2_interactors-Unnamed_2; id0c00500_si_002.xlsx-4-Overlap-SARS-Cov-2

Genes (19): ATP6AP1, BRAP, CLCN7, EIF4E2, ERLIN1, ERLIN2, FLOT2, GIGYF2, HDAC6, OSTM1, PHB1, PHB2, RNF170, SPIN1, STOML2, TBL1XR1, THOC6, TMEM43, VMA12
Column: id0c00500_si_002.xlsx-3-SARS-CoV-2_interactors-Unnamed_2; id0c00500_si_002.xlsx-4-Overlap-SARS-Cov-1

Genes (34): AGPAT2, ATP6AP1, BRAP, CDKAL1, CKAP4, CLCN7, CNBP, EIF4E2, ERLIN1, ERLIN2, FLOT2, FOXK1, GIGYF2, HDAC6, HSPA5, HSPA8, KIDINS220, KIN, MAZ, MLEC, NR2F2, OSTM1, PHB1, PHB2, PLD3, POLR3B, RNF170, SPIN1, STOML2, TBL1XR1, THOC6, TMEM43, VDAC2, VMA12
Column: id0c00500_si_002.xlsx-4-Overlap-Unique

Genes (83): ABCB8, ABCD3, ABHD12, ALG11, ANXA11, ATP1A1, ATP2A2, ATP6AP1, ATP6AP2, BAG2, C1GALT1C1, CANX, CCPG1, CHID1, CHRNA5, COMMD4, DDOST, DGKE, DHCR7, DNAJB9, DNAJC16, DNAJC3, EPHB4, ERGIC3, ERLIN1, ERLIN2, FAF2, FAM3A, FUCA2, G6PC3, GALNT14, GET4, GLB1L2, GPAA1, HAPLN3, HERPUD1, HLA-A, HS6ST2, HSPA5, ITGB1, LMAN2L, LONP1, LPCAT3, LSR, MAGT1, MMGT1, NETO2, OSTC, PGAP1, PRKDC, RAB39A, RFT1, RNF5, RPN1, RPN2, RPS27A, SCAMP4, SLC25A3, SLC39A14, SLC39A7, SMPD4, SPINT2, SSR4, STC2, STT3A, STT3B, SURF4, TAF6L, TECR, TIMM21, TM9SF2, TMEM109, TMEM33, TMEM43, TMX1, UBL4A, UQCRH, UQCRQ, VDAC2, VKORC1, VKORC1L1, XPO1, ZNF581
Column: id0c00500_si_004.xlsx-2-SARS-CoV-2-interactors-Unnamed_2; id0c00500_si_004.xlsx-5-Overlap-MediumHighConfid-SARS-Cov-2; id0c00500_si_004.xlsx-6-Overlap-HighConfid-SARS-Cov-2

Genes (118): ADAMTS1, AMFR, ARMC6, ARMC8, ASAH1, ATP1B3, ATP6AP1, ATP6AP2, B2M, BAG2, C1GALT1C1, CANX, CARM1, CCN1, CCPG1, CHID1, CHPF2, CHRNA5, CLCC1, CLGN, COMMD4, DDOST, DIPK2A, DNAJB11, DNAJB9, DNAJC16, DNAJC3, EDC3, EPHB4, ERGIC3, ERLIN1, ERLIN2, FBXO45, FUCA2, GALNT1, GALNT14, GALNT2, GANAB, GET4, GID4, GID8, GPAA1, GPX8, GUSB, HERPUD1, HLA-A, HLA-B, HS6ST2, HYOU1, IDI1, ITGB1, LMAN1, LMAN2, LMAN2L, LONP1, MAEA, MAGT1, MANF, MKLN1, MMGT1, MOGS, MYCBP2, NCLN, NCSTN, NETO2, NOMO2, NUP210, OS9, P4HA1, PCOLCE2, PLAT, POM121C, PPT1, PTGFRN, RAE1, RANBP10, RANBP9, RMND5A, RMND5B, RNF5, RPN1, RPN2, SCARB1, SDF2L1, SEC11A, SEL1L, SERPINE2, SLC25A19, SLC3A2, SMPD4, SPCS3, SPINT2, SPRYD3, SSR4, STC2, STT3A, STT3B, SURF4, TAF6L, TECR, TFRC, TIMM21, TM9SF2, TMED10, TMED2, TMED5, TMEM160, TMEM33, TMEM43, TOR1AIP2, UGGT1, UGT8, VKORC1, WDR26, WLS, YPEL5, ZMYND19, ZNF581
Column: id0c00500_si_004.xlsx-3-SARS-CoV-1-interactors-Unnamed_2; id0c00500_si_004.xlsx-5-Overlap-MediumHighConfid-SARS-Cov-1; id0c00500_si_004.xlsx-6-Overlap-HighConfid-SARS-Cov-1

Genes (88): ABCB8, ABCD3, ALG11, ALG6, ATP1B3, ATP2A2, ATP6AP2, BET1, C1GALT1C1, CANX, CCPG1, CDS2, CHRNA5, CLGN, CLPTM1L, CNNM3, DDOST, DERL1, DHCR7, DIMT1, DIPK2A, DNM1L, EI24, ELOVL2, ERGIC3, FAM120A, FAM3A, G6PC3, GPAA1, GPX8, GRAMD1A, HLA-A, HLA-B, HS6ST2, LBR, LCLAT1, LMAN2L, LRIG1, LSR, MAGT1, MLEC, MMGT1, MRFAP1, NETO2, NGLY1, OSTC, PGAP1, PLSCR1, PON2, PSEN2, PTDSS1, RFT1, RNF5, RPN1, RPN2, SCAMP4, SCARB1, SCD, SEC11A, SEC61A2, SEC61B, SEL1L, SIGMAR1, SLC30A7, SLC35B2, SMPD4, SNRPC, SOAT1, SPCS3, SPINT2, STT3A, STT3B, SURF4, TECR, TIMM21, TM9SF2, TM9SF3, TMCO1, TMEM33, TMEM43, TSPO, UGT8, VDAC2, VKORC1, VKORC1L1, WLS, ZMYM3, ZNF581
Column: id0c00500_si_004.xlsx-4-OC43_interactors-Unnamed_2; id0c00500_si_004.xlsx-5-Overlap-MediumHighConfid-OC43; id0c00500_si_004.xlsx-6-Overlap-HighConfid-OC43

Genes (48): ARMC8, ATP2A2, BAG2, CANX, CCPG1, CLGN, DDOST, DHCR7, ERLIN1, ERLIN2, FAM120A, FBXO45, GET4, GID8, HERPUD1, HLA-A, HS6ST2, HSPA5, IDI1, LONP1, MAEA, MAGT1, MKLN1, MMGT1, MRFAP1, MYCBP2, NETO2, PCOLCE2, PRKDC, RANBP10, RANBP9, RFT1, RMND5A, RNF5, RPS27A, SEC11A, SLC39A7, STT3B, SURF4, TIMM21, TM9SF2, TMEM33, TMEM43, VKORC1, WDR26, WLS, YPEL5, ZNF581
Column: id0c00500_si_004.xlsx-6-Overlap-HighConfid-Unique

Paper: PMC7724760
